Source: Rummagene, which extracts columns of genes from supplementary tables. Genes are given as human symbols even where the study used another organism, and not in the table's order.

Genes (6): LRRC25, APOD, PLP2, DACT3, MSX1, PILRA
Column: 41598_2024_Article_73691.nxml-Table_1-Gene

Paper: PMC11438869
